Paper: PMC7201634
Source: Rummagene, which extracts columns of genes from supplementary tables. Genes are given as human symbols even where the study used another organism, and not in the table's order.

Column: 40478_2020_Article_935.nxml--Gene
Caption: associations between parkinsonism and LSDs are emerging from clinical epidemiology and genetic discoveries (Table **2**)  Lysosomal storage disorder genes which have been genetically linked to Parkinson diseaseARSBASAH1CTSDGALCGBAGRNaGUSBMCOLN1NAGLUNEU1NPC1/NPC2SCARB2SLC17A5SMDP1
Genes (12): SFTPB, NAGLU, ASAH1, GBA1, MCOLN1, GUSB, GALC, CTSD, ARSB, SCARB2, SLC17A5, NEU1
